Paper: PMC12405909
Gene lists read by software from the paper's tables and supplementary files (Rummagene). Names were converted to human gene symbols, whatever the organism studied; row order is not kept.

Column: mmc5.xlsx-Table_S5-Gene_name
Genes (498): SLC29A3 ALDH1A3 CPA6 AANAT CPA3 GSTM1 SULT1C2 ACAD9 ALDH1L2 ALDH6A1 PLA1A ABCF3 SLC22A7 SLC3A2 ASMTL POR ATAT1 ABCA4 CYP11A1 NAAA MMP24 CYP26C1 MMP21 GSTO1 SLC6A2 GNMT SLCO3A1 AOC2 CYP4V2 TPMT PIPOX RNPEP HS6ST2 GPX8 SLC35A2 INMT CPA5 CHST15 CHST14 PYCR1 SLC22A17 ABCB11 NDST2 ABCB5 MMP9 DHRS11 ENPEP LTA4H MICAL2 SLC6A14 MMP12 CYB5R4 SLC1A1 HS3ST5 ALDH8A1 ABCD4 SLC7A11 CPN2 ABCC2 NDST1 ACAD11 SLC7A2 AKR7A3 ABCG2 CYP26A1 SLC47A2 RDH14 GSTT4 SLC35D3 ADH6 SLC35G2 WSCD1 DAO CHST2 SLC35F5 SLC22A23 ABHD6 EPX LIPI LIPH NQO2 SLC35B2 NAA10 OGDHL GSTCD SLCO1B3 DHRS13 NAA30 FMO1 MMP16 BCHE CYB5R2 CYP26B1 SLC10A4 GAPDHS SLC35B4 ACOX2 PGLYRP1 TPST1 ALB METAP1 FAAH2 SLC35D1 MMP15 CPB2 XDH NOX4 PNLIPRP1 SLC15A4 SLC15A1 CYP46A1 BCKDHA NOX5 KMO KAT5 CPA4 CPB1 ABCA3 DHRS4 SLC7A13 SLC22A5 CHST3 HS3ST2 GSTM3 DUOXA2 LPL CES3 METAP2 NOX3 MMP3 ABCC6 LIPC GPX2 ABCE1 CES1 DHRS9 ESD LNPEP DSEL NAGS GAPDH AOX1 AKR1C1 AADAC ESCO1 SLC28A2 CHST13 ALDH2 SLC1A6 ABCC9 CEL SLC6A17 SLC35F2 SLC1A3 ABCC10 METAP1D UST XPNPEP3 PNMT SLC28A1 FMO5 GPX1 AKR1B1 SLC22A15 SLC6A6 SLC7A9 GPX5 CBR3 MT-CYB DDO NAT10 ABCB9 PNPO SLC6A9 NAA20 PTGR3 MSRA NAT1 CPN1 ABCB10 ADHFE1 CYP4F22 ABCF2 CYBRD1 SLC22A16 ABCC1 SLC35A5 EP300 CYP1A2 MAOB SLC6A20 STEAP2 CYP19A1 ABCC5 RNLS ALDH1A2 CHST9 ADH5 PON2 SLC15A2 HAO1 MICAL1 NQO1 LAP3 CPVL ABCA12 NIT1 SDR42E1 MMP26 SLC1A5 DHRS1 ABHD13 TXNRD1 ABCA5 ABCC8 PDHA1 CES2 CBR4 SLC35A4 MMP2 DUOX2 FAAH ABCA8 XPNPEP1 ABHD5 SLC22A3 MSRB1 SLC7A6OS FAR2 ACOX1 ABCG4 GSTA4 AOC1 UGT3A2 ACOXL FRRS1L SLC7A3 CYP51A1 GPX6 NGLY1 SLCO4C1 ABCB7 MMP27 DUOXA1 SDR16C5 LOXL1 LCMT1 SLC6A5 STEAP4 SLCO5A1 MMP7 CHST1 CYB561A3 PCYOX1 GSTZ1 SLC35B1 MAOA GBA2 ABHD12B SLC28A3 SLC1A2 ABCC4 HGSNAT AKR7L SLC7A8 SLC35F1 SLC6A11 SULT1C3 SLC3A1 LOXL3 HS3ST1 GBA1 NTAQ1 PDHA2 CPXM1 HS2ST1 SLC7A5 SLC47A1 ABCD3 FMO2 DHRS7C UGT2B17 CPA1 CYB5R1 QSOX1 PAOX ABCF1 LPO DHRS2 ABCC12 ABCC3 KAT14 LOXL2 ABCD1 SLCO2B1 ERAP1 CYB5R3 CHST7 ABCC11 AOPEP ABCB1 CYP7A1 SLC6A7 CYB561D2 MGST3 CYP2E1 ESCO2 NPEPL1 HAO2 CHST4 ABHD16A AADACL3 CYP27B1 SCO1 SLC6A15 ABHD10 ADH4 PTGR2 GSTO2 GNPNAT1 SMOX SLC15A3 GAL3ST2 SULT6B1 HNMT SULT1E1 NOX1 ALPL MMP28 SLC35F6 PPOX SLC22A1 CES5A CYB561D1 SDR9C7 COMT ALDH1A1 PON1 CPXM2 ABHD15 SLC10A7 SULT2A1 ALDH7A1 SLC6A4 KAT6B ALDH4A1 TPO ALDH5A1 SLCO1C1 ABCA1 CYP39A1 MMP13 CYB561 ABHD12 DCPH1 CBR1 CYP2S1 ABHD1 FRRS1 ALDH16A1 KAT2A RDH11 UGT8 SLC29A1 PYCR2 SLC10A2 PNLIPRP2 RDH12 SCPEP1 QDPR CYP2U1 SLC10A6 GAL3ST4 SLC35E4 LIPG SLC7A14 FMO3 CHST8 PCYOX1L SLCO2A1 AKR1E2 SLC7A1 TPST2 ABHD17B ABCD2 HS3ST3A1 CYP2F1 MMP20 CREBBP GPX7 FAR1 ABHD4 CYB5R5 CYP2R1 EPHX3 NTAN1 CYP17A1 CYP27C1 NAA60 HS3ST6 ANPEP SLC35F4 SLC29A2 SLCO1A2 XPNPEP2 SLC35B3 SMARCE1 ABCB8 SLC35C1 NAA80 CPOX CPD PNLIP ACAD10 HS3ST3B1 ABCG8 MMP1 SLC22A6 SLC35D2 GPX3 SLC35G1 DHRS7B SDR42E2 CYP20A1 SUOX CYP1A1 TAP2 COMTD1 SULT4A1 SLC22A2 EPHX4 EPHX1 GSTM2 CYP4B1 PON3 PGLYRP2 ABHD14B MMP10 MMP11 GSTA5 GUSB NIT2 AKR1B10 CYP24A1 PTGR1 AS3MT TAP1 CYP1B1 CPA2 CYP27A1 DHTKD1 SLC7A4 SLC35E2B NAA11 MMP8 SLC35H1 DNPEP SDR39U1 NAA50 AKR1D1 ALDH18A1 MGST1 SLC7A10 CES4A AOC3 CPO OGDH SLC35F3 DUOX1 LOXL4 CYP21A2 ABCA6 CPQ CYP7B1 ABCG5 AKR1A1 SLC10A3 TOMT PEMT LOX FMO4 NDST4 NDST3 ALDH1L1 SULT2B1 CYP4X1 SLC7A7 SLC6A19 HS6ST1 DHRS7 GAL3ST3 CHST10 NPEPPS ABHD2 SLCO6A1 ALDH3A2 TXNRD3 ABCB6

Column: mmc6.xlsx-Table_S6-Cornea; mmc6.xlsx-Table_S6-Iris-Ciliary_body; mmc6.xlsx-Table_S6-Vitreous_humor; mmc6.xlsx-Table_S6-Retina_Choroid; mmc6.xlsx-Table_S6-Liver; and 1 more
Genes (498): SLC10A7 ADH4 SLC22A6 MMP27 SULT2A1 SLC1A1 LIPH GNMT CYP39A1 ENPEP SLC6A7 ABCC4 ABCB5 GAL3ST4 ADH5 DHRS7C SDR16C5 SLC6A2 METAP1D SLC7A13 CPA6 CYP24A1 SLC7A6 ABCA1 ALDH5A1 NOX3 GUSB CPA3 FAAH2 PAOX DCPH1 SLC35A2 SLC29A3 AKR7L TAP1 ALB HAO2 ABCB9 PNLIPRP2 CYP4V2 ABCE1 HS3ST6 XPNPEP2 SLC35H1 HNMT STEAP2 DAO SLC1A2 SLC22A5 CYB5R2 SLC22A16 ABCF1 CPA1 AKR1B1 DHRS13 LPO NAGS ESCO1 ABCG8 ESCO2 ALDH8A1 ACAD10 CES4A SLC10A3 SLC22A1 CYP21A2 CPXM2 CYP1A1 OGDHL MMP8 ABCA4 CYB5R3 PNPO SLC35G2 GSTM3 WSCD1 AKR7A3 UGT2B17 NQO2 AKR1A1 CYP4F22 ALDH4A1 SLC35D1 MMP28 NAA11 CHST7 ABCC9 ACOX2 NOX5 LOXL3 HS3ST2 EPHX1 ABCA5 RDH12 CYP27C1 SLC7A4 NOX1 SLC29A1 SLC47A1 DUOXA2 SLC6A17 ABHD12B CHST8 DSEL LNPEP CPN1 SULT4A1 LOXL4 UGT3A2 PNMT CPA4 ABHD6 ERAP1 DHRS7 MSRB1 TPMT CES2 NDST3 ABCB7 DHTKD1 SLC7A5 SLC7A3 FMO5 SLC10A4 CHST13 GSTM2 CHST15 ABCC10 FMO2 SDR39U1 CHST10 SULT6B1 DHRS4 ABHD17B ABCB10 CPA5 PLA1A GBA2 ALDH1A2 NDST4 CBR1 ESD ABCC1 SLC7A11 MGST3 ABCG4 SLC35A4 GSTO1 METAP2 HGSNAT GSTO2 AADACL3 XPNPEP1 SLC22A17 ABHD14B ALDH16A1 ABHD15 SLCO1B3 GAL3ST3 COMTD1 SLC3A2 NIT2 ALDH7A1 GAL3ST2 AKR1D1 NAA80 RDH14 SDR42E2 DUOXA1 ABHD13 MMP13 CHST2 SULT1C2 CYP2R1 AS3MT CYP11A1 ABCB11 ABCB1 SLC7A9 PTGR3 ALPL ALDH1L1 SLC28A1 CYP27B1 NAA60 CYP2F1 GSTZ1 CYP1A2 AOX1 AOC1 CES1 GPX2 MAOB EPHX4 CBR3 SLC15A3 MICAL1 CES3 SLC35F6 ALDH1L2 SLC7A1 HS3ST1 CHST3 SLC22A15 CYP19A1 ABHD10 SLC10A6 MMP26 ABCC2 FRRS1L HS3ST3A1 KAT2A SLC35F2 CYB5R5 CYP17A1 PGLYRP1 STEAP4 SLC6A11 MMP7 SMARCE1 GAPDH LOXL2 SLC7A8 PNLIP CPOX SLC28A3 PTGR2 MMP12 SLC7A2 ABCC12 GPX6 CYP51A1 SLC35B4 SLC6A15 SDR42E1 SLCO2A1 GSTA5 CYB561 ABCC11 SLC28A2 DHRS11 ABCA3 TXNRD1 SLC3A1 CYB561D2 GBA1 ADH6 LTA4H MMP11 LIPI SLC1A6 ACOX1 CYP1B1 PDHA2 CHST9 AKR1C1 GPX8 ALDH1A1 AOPEP ABCA12 SLC7A7 KAT6B SLC6A5 SLCO1A2 ALDH6A1 XPNPEP3 CYP2E1 FAR1 ABHD2 COMT LAP3 DHRS7B GSTCD SLC7A14 XDH ABHD5 CYB561A3 HS6ST2 GSTM1 NAA50 CHST14 INMT DNPEP PCYOX1 ABHD4 HS3ST5 ABCD2 DHRS9 CYP27A1 SLC1A5 MGST1 CEL SLC6A6 GSTA4 GSTT4 BCKDHA DUOX1 CPVL SLC22A3 AADAC AANAT CPA2 CHST1 MT-CYB ABHD16A POR SLC35D3 CYP2U1 MAOA SCPEP1 SLC35A5 SDR9C7 NTAQ1 METAP1 CYB561D1 LCMT1 PYCR1 HS2ST1 BCHE GPX1 NIT1 CYP4B1 MMP10 NAT10 SLC35F5 NOX4 PCYOX1L SLC6A14 SLC22A23 SLCO1C1 GAPDHS NTAN1 NPEPL1 PON2 MMP9 ABCB8 ALDH1A3 NDST1 ABCC3 MMP21 CYP7A1 RNPEP SLC35F3 HS6ST1 AKR1E2 ASMTL ABCG5 FMO4 OGDH AKR1B10 TPO MMP16 MMP2 LIPG SLC35D2 SUOX SLC15A1 NQO1 SLC6A4 ADHFE1 TXNRD3 SLC35B1 TAP2 GPX3 ABCA8 NAA20 EPX PTGR1 ACAD9 CYB5R4 AOC2 SLCO5A1 ABCG2 FRRS1 KMO CYP2S1 CYP26A1 FAR2 SLC35G1 CES5A SMOX SLC15A4 SLCO6A1 CPB1 UGT8 NPEPPS ABCD1 ALDH18A1 KAT5 SLC35C1 CYP26C1 ABHD1 SLCO2B1 PON1 MMP3 PIPOX PNLIPRP1 PGLYRP2 EPHX3 NDST2 CYB5R1 ABCC6 LOX CYBRD1 PEMT CYP46A1 CPB2 NAAA CPD CBR4 MMP20 SLC47A2 PPOX LOXL1 ALDH2 SLC22A7 ABHD12 HS3ST3B1 MMP24 SLC6A9 FAAH SLC35E4 ABCF2 SULT2B1 ABCA6 SULT1C3 AOC3 SLC35B3 UST GPX7 CHST4 ANPEP CPO SLC10A2 LIPC NAA30 ACOXL SLCO3A1 DDO MSRA QDPR ALDH3A2 MICAL2 TPST1 SCO1 ABCB6 PDHA1 DHRS2 SLC6A20 EP300 NGLY1 TPST2 QSOX1 FMO1 KAT14 SULT1E1 TOMT ABCC5 SLC15A2 ABCC8 MMP1 ATAT1 GNPNAT1 CYP4X1 SLC1A3 ABCD3 SLC22A2 DHRS1 SLC35B2 RDH11 ACAD11 GPX5 ABCF3 CPXM1 PYCR2 NAA10 SLC7A10 DUOX2 HAO1 CPQ CYP7B1 CREBBP CYP20A1 SLC6A19 MMP15 FMO3 CYP26B1 SLC35E2B SLC29A2 SLC35F1 LPL CPN2 RNLS SLCO4C1 PON3 NAT1 ABCD4 SLC35F4

Column: mmc8.pdf-0-ABHD5
Genes (9): ESD CES1 CPXM2 SCPEP1 MMP2 EPHX1 CPXM1 METAP2 DNPEP

Column: mmc8.pdf-0-NPEPPS
Genes (9): MMP2 LAP3 ESD EPHX1 CES1 CPQ ABHD4 METAP2 SCPEP1

Column: mmc8.pdf-0-NTAN1
Genes (9): DNPEP EPHX1 NPEPPS ESD ABHD4 LAP3 NPEPL1 METAP2 NIT1

Column: mmc8.pdf-1-Unnamed_0
Genes (9): PON2 NPEPPS LAP3 ESD SCPEP1 METAP2 CPQ MMP2 EPHX1

Column: mmc8.pdf-5-LOXL1
Genes (9): ADH5 ALDH1A1 GAPDHS GAPDH OGDH BCKDHA GPX2 ALDH7A1 GPX1

Column: mmc8.pdf-5-GAPDHS
Genes (9): GAPDH LOXL1 ALDH7A1 OGDH GPX3 GPX1 ALDH1A1 ALDH2 ADH5

Column: mmc8.pdf-5-ADH5
Genes (9): ALDH7A1 GPX1 OGDH ALDH1A3 ALDH1A1 GAPDH ALDH2 GPX3 GAPDHS

Column: mmc8.pdf-9-CYB5R3
Genes (8): CBR3 AKR1B1 MSRB1 DHRS1 POR QDPR AKR1A1 MT-CYB

Column: mmc8.pdf-9-MSRB1
Genes (9): AKR1A1 CYB5R3 MT-CYB POR DHRS1 STEAP4 AKR1B10 CYBRD1 QDPR

Column: mmc8.pdf-9-AKR7L
Genes (9): QDPR AKR1B1 AKR1A1 AKR1B10 PYCR2 CBR1 DHRS1 MSRB1 MT-CYB

Column: mmc8.pdf-11-Unnamed_1
Genes (8): GSTM2 INMT COMT GSTA5 SMARCE1 NAA20 HGSNAT MGST3

Column: mmc8.pdf-14-ABCA8
Genes (9): ABCF1 ABCF2 ABCE1 ABCA4 ABCC5 ABCF3 ABCG2 ABCD3 ABCG4

Column: mmc8.pdf-14-ABCB6
Genes (9): ABCC3 ABCG5 ABCB11 ABCA6 ABCC2 ABCC6 ABCD3 ABCB1 ABCG8

Column: mmc8.pdf-14-ABCB3
Genes (9): ABCF3 ABCD3 ABCC5 ABCC2 ABCF1 ABCE1 ABCG5 TAP1 ABCB1

Column: mmc8.pdf-15-ABCC4
Genes (9): ABCF3 TAP2 ABCE1 ABCD4 ABCB8 ABCB7 ABCF2 ABCB6 ABCF1

Column: mmc8.pdf-15-ABCA3
Genes (9): ABCF2 ABCC4 ABCF1 ABCE1 ABCG2 ABCF3 ABCB1 ABCD3 ABCG4

Column: mmc8.pdf-15-ABCA3_1
Genes (9): ABCD1 ABCD3 ABCE1 ABCA4 ABCF1 ABCG4 ABCF2 ABCF3 ABCB8
